Paper: PMC11523131
Source: Rummagene, which extracts columns of genes from supplementary tables. Genes are given as human symbols even where the study used another organism, and not in the table's order.

Column: fnagi-16-1458476.nxml-Table_1-Gene
Genes (5): LEPR, GAPDH, RTN3, AK3, CYP4F2

Column: Data_Sheet_3.XLSX-Sheet1-gene
Genes (560): JADE3, CKB, TFPI, ODAD4, SLPI, PLAAT2, CEP55, CTSG, EVX1, KBTBD6, CYB561D1, SYNM, GPR37, SLC34A3, TAF13, SPRYD7, MPO, NDUFAF6, NEUROG1, TCN1, SRGAP1, GASK1B, TYMS, ASPM, PLEK2, GSTA5, FBXL17, PPBP, ARHGAP20, ANGPT2, CLIC4, ZNF732, NKX1-2, AVPR1A, CD226, HEPACAM2, MAOA, FLT3, GRHL1, PRDM7, HEMGN, FOXB1, EN2, HTRA1, MME, GINS2, UTS2R, SLC18A2, LYNX1, ORM1, CETN3, PIR, NPAS3, PBK, LAMC1, CAPN6, ADGRD1, MARCO, TSPAN10, SLC2A4, GP1BA, RTN3, SLC25A37, LSMEM1, OTUD6B, PAGE5, FAM131C, PCSK1N, M1AP, LEFTY1, DNAI1, KLF10, POLE2, CMIP, DEFA4, UGT2B17, EFNB3, WWC1, WDR35, PTPN12, NLK, LHX1, LRRIQ3, NRN1, PARD6G, CLIC2, ABCB9, KREMEN1, HMMR, CRTAM, ADO, ZNF620, EDAR, COX6A2, LRP12, OCLN, ZNF575, LHFPL6, HOXB9, RNF182, C21orf58, CEP44, NRSN2, SYCE2, NID2, SKA3, LIMS1, ACADL, RWDD3, RBM12B, BPGM, TNRC18, CEACAM3, LCN2, MNMIP1, PAGE2, UPK3A, KHDRBS2, PROS1, FPGT, RAB33B, HJURP, TNXB, DCSTAMP, AK3, CTDSPL, CEND1, DHCR24, KRT23, TMEM217, CR1L, GTSE1, ERN2, OLFM4, TNFRSF17, BMP2K, CHN2, DEFA3, NPBWR1, POLB, C18orf32, SGCE, CACNG6, P2RY1, PRKD1, SLC16A7, KIAA0408, PPP4R2, SIAE, MTARC2, JAM3, SH3BGRL2, FBRSL1, PI3, PRRG4, IGF2BP3, ITGA2, DDAH1, FAM47C, BTNL8, RASSF10, CYP7A1, CADM3, COCH, ANXA3, NPBWR2, CDH24, HBM, MORC1, AOC3, CENPU, KIFC1, MIS18BP1, ARHGAP18, MYO15A, ABCA13, RAB13, GJA4, CA2, SLC45A3, PSD3, FAM20A, TRPV4, SOX18, AKAP19, GYPB, IFITM5, PKD2L1, LRRC4, CLEC1B, ZNF385D, PLOD2, P2RY12, STEAP1, TMCC2, UCN2, P2RX3, CAMP, UTF1, IL4, IRX3, LCE3E, SERPINB10, CLC, DLGAP3, HBA2, SSPN, FBLIM1, ANGPT1, NKD2, IRX4, MYSM1, CPTP, SAP30, SQLE, FKBP10, GYPA, PGLYRP1, LGALSL, TTC7B, SELENBP1, LTBP1, LPAR4, PPFIA4, TUBA3C, ASGR2, NEXN, JRKL, GPR78, APC2, PTMS, CACNA1E, CFAP107, DAPP1, RAD1, IFI27, DEPDC1B, DUSP19, ARG1, TPST1, CHI3L1, PRUNE2, C1orf216, SP5, NEURL3, RAB3C, SPC25, CXCR1, LILRB1, DDX43, GATA1, SPATA2L, CD24, ADGRG3, TENT5C, UCHL1, SPTY2D1, TRPM6, PSORS1C2, TMSB15A, HBA1, CEACAM6, CTTN, TAS2R60, PIP5K1C, SELP, GNB5, SHISA7, LACTB2, MELK, SCARF2, VWCE, NEUROG3, FRRS1L, HPGD, SLC25A39, CEACAM8, KLF5, NID1, LY6G6F, TRMT61B, FRMD4A, PROK2, CHIT1, OOEP, SNCB, CA1, PRR35, ZIC1, CMTM2, CMAS, SPSB4, GABPA, SOX1, DCAF10, EGF, RYR2, SLC1A3, CARD16, PGRMC1, SFRP5, CRHR2, SDHC, TNFAIP6, CCAR1, ELANE, WFDC1, MCUR1, EPB42, MMP9, KRTAP4-1, MMRN1, ATN1, GABRP, DMXL2, TNS1, CC2D2B, FHIT, ARL14EP, S100P, LUZP2, CYP4F2, BEND2, SNAP23, SEC14L4, CAVIN2, IRAG1, FAM81B, GRIN2D, GOLIM4, TMEM175, TAF1B, SERPINI1, PLA2G4C, THEM5, ADM, PCDHA8, MYCN, FAS, MYCT1, SYT3, LIPH, AGAP3, CEBPA, FCRLB, SYN1, IL7, FNBP1L, IFTAP, MRGPRF, TLX2, HBB, CEACAM4, CNTNAP2, SMAD5, CLEC18A, PTPRH, SIK1, STMP1, TAFA2, CYP4F3, TMOD1, KISS1R, NEURL1B, MYH14, ALAS2, TCEAL9, SF3A2, TEKTIP1, HNF4A, CD36, RTBDN, THBS4, FOXE1, ISLR2, TPSG1, NT5C3A, SYBU, GALR3, DOCK3, TMEM40, TMEFF1, RASL11A, MYPOP, B3GAT2, BHLHE23, ARHGAP33, CCR6, ATAD3C, BET1, MBOAT2, SYTL4, ARGLU1, PPP1R14C, GUCY1B1, BAMBI, ERVV-2, CLEC2L, ZNF730, GATA2, SET, BPI, KIF16B, PLCH1, HDC, CALML4, GIPR, HBG1, ZNF154, GNG11, RAVER1, HS3ST1, CNKSR3, NRAS, TP53TG3, ZNF667, WLS, LEPR, LTF, MYRFL, SYNGR4, UGT2B15, ZNF354C, MALL, HBD, TNFSF4, ESAM, SPTA1, PF4, ARL15, ZSCAN10, DNAH12, MS4A3, NDOR1, HSPB9, RHBDL1, CAPN11, CLEC4M, CENPM, CCNB2, ELFN1, THY1, LPL, ZNF729, PTH2, PPARG, ANKDD1A, CENPW, FBXO17, KRT32, NALF2, LCE1C, ENTHD1, WASF3, SULT1C4, AZU1, SMARCC2, NAA25, SOX17, FUT9, STRADB, SOX8, TNFRSF10C, ANKRD22, GALNT14, ATP10B, CCR3, RHCE, UTS2B, COL17A1, AMN, GPR150, ANO5, MAP1B, TRIM58, PAWR, CARNMT1, LRRC23, MYOD1, VEGFC, CBS, LCE2D, APOBEC3A, ARHGAP6, MMP25, EBI3, CNTLN, GLUL, TOX3, NFIB, EBF4, CEACAM1, TMEM17, H4C8, ARMCX3, AGBL3, AHSP, CNGB1, CDKN3, MANSC1, SCLT1, ARL4A, CDH22, BACE2, CALD1, FBF1, ANK1, AVP, NYX, LYPD3, PTBP1, LRP3, PCOLCE2, GRB10, THRB, SMIM10, RAB27B, TMEM132A, SLC6A19, ADRA2A, TRAPPC2, PRTN3, MDFIC, CAPZA2, TPM1, MGAT3, NCKAP1, SYNPO, HTRA3, HBQ1, SNCA, RRM2B, SYCE1L, ALPL, IL18, LCE1D, HCN4, CA4, TMEM191B, SLC2A5, MMP17, ORM2, C1QB, GMPR, C1D, RRM2, SULT1B1, NEDD1, CSMD2, SLC4A1, CT47A11, KLF16, TRIM64, FSTL4, PGA3, CKS2, PRKAR2B, SYCP2, KLK3, SEMA6B
